Paper: PMC11141879
Gene lists read by software from the paper's tables and supplementary files (Rummagene). Names were converted to human gene symbols, whatever the organism studied; row order is not kept.

Column: jciinsight-9-175320-s238.pdf-1-pAdj_values_fig_6D-I
Genes (6): COMMD1, LAMTOR1, ANXA2, SREBF2, LDLR, STARD3NL

Column: jciinsight-9-175320-s238.pdf-1-Unnamed_2
Genes (5): SREBF2, LAMTOR1, LDLR, COMMD1, ANXA2
